Source: Rummagene, which extracts columns of genes from supplementary tables. Genes are given as human symbols even where the study used another organism, and not in the table's order.

Genes (200): TIPIN CNOT9 STAG1 POLE4 EXOSC8 KIF22 XPO1 CHEK1 NUP153 RACGAP1 CENPM UNG CDKN2C MAD2L1 DCK SRSF2 RPA1 PRDX4 PTTG1 PDS5B TMPO MKI67 PA2G4 KIF4A SSRP1 PRKDC CCNE1 SPC25 PLK4 TACC3 MCM7 H2AZ1 MELK H2AX RAD21 DCLRE1B RAD50 MMS22L POLE MCM3 TOP2A CDC25B DLGAP5 BUB1B ATAD2 MRE11 RPA3 GINS1 MXD3 RAN PRIM2 E2F8 RBBP7 JPT1 SPAG5 RRM2 CTPS1 CIT FASTKD4 SRSF1 PSIP1 CDKN3 UBR7 TCF19 RFC3 DUT KIF2C PMS2 CDCA8 ING3 HELLS BARD1 EED HMMR CENPE DSCC1 GINS3 CKS1B POP7 NME1 CCP110 CDCA3 CBX5 EZH2 MSH2 SMC6 KIF18B PRPS1 NUP205 LIG1 LYAR POLD3 BRMS1L RAD51C USP1 SLBP NBN AK2 CSE1L PPP1R8 TFRC HMGB3 SYNCRIP AURKA LBR SUV39H1 LUC7L3 UBE2T PAN2 DEK ORC2 MCM4 TRA2B RPA2 POLA2 CKS2 PNN MYC NCAPD2 CTCF SNRPB HMGA1 NOLC1 ORC6 DNMT1 BIRC5 WDR90 PSMC3IP PPM1D HNRNPD HUS1 TIMELESS POLD1 BRCA1 DCTPP1 NAP1L1 RANBP1 SPC24 NASP HMGB2 IPO7 RAD51AP1 MLH1 CDC20 CDC25A ILF3 CDKN1A ASF1A WEE1 SHMT1 MCM6 MCM2 LMNB1 TK1 GSPT1 TUBG1 ANP32E CDKN2A EIF2S1 ZW10 SMC3 NUDT21 POLD2 RNASEH2A NUP107 ESPL1 DIAPH3 CDK4 AURKB RAD1 TUBB MTHFD2 ASF1B CDKN1B PCNA SMC1A NOP56 MYBL2 CDK1 DEPDC1 TRIP13 DONSON STMN1 PHF5A PLK1 UBE2S GINS4 MCM5 RFC2 KPNA2 SMC4 DDX39A TP53 RFC1 CHEK2 NAA38 XRCC6 CCNB2 PAICS BRCA2
Column: 41388_2021_2141_MOESM2_ESM.xlsx-Fig_S2-Gene_sets_used_for_GSEA_in_Supplementary_Fig_S2
Caption: A Heat-map shows z-transformed RNA expression values (FPKM) for **1**  Supplementary Table S1

Genes (58): NDUFAF4 DDX18 NOP56 MYC TCOF1 FARSA WDR43 AIMP2 SLC29A2 NOLC1 PPRC1 IMP4 MCM5 EXOSC5 MYBBP1A PUS1 GRWD1 HSPE1 NOP2 NOC4L RABEPK SORD FASTKD4 PRMT3 WDR74 PLK1 GNL3 LAS1L PA2G4 RCL1 UNG NPM1 HSPD1 MAP3K6 HK2 PLK4 NOP16 IPO4 MCM4 CBX3 CDK4 SRM TFB2M BYSL DUSP2 UTP20 MRTO4 SLC19A1 PHB1 NIP7 DCTPP1 PES1 PPAN SUPV3L1 MPHOSPH10 TMEM97 RRP9 RRP12
Column: 41388_2021_2141_MOESM2_ESM.xlsx-Fig_S2-Unnamed_1
Caption: A Heat-map shows z-transformed RNA expression values (FPKM) for **1**  Supplementary Table S1

Paper: PMC8837531
